Source: Rummagene, which extracts columns of genes from supplementary tables. Genes are given as human symbols even where the study used another organism, and not in the table's order.

Genes (1961): PLA2G15 DEK COPZ1 IL1B PHKB FASN OSTC MRPL53 SSBP2 MIA MAPKAPK5 SEC63 YWHAZ RYR3 KIF11 USP14 SESN1 ASB3 RAD51C BCL2L11 HSD17B8 TRUB2 MRPS16 PLK3 LAMP3 IL2RB SMPDL3A TMEM129 MTA1 NUP93 TNFRSF1B CCNB2 FAH TMEM63A RNASEH2A SLC7A5 DUSP4 RPS25 STAM2 PRSS1 PRDX2 NCOA3 TNNI3K STRBP COL1A2 FGF22 STIL FBXO7 AGTRAP TM2D2 MRPS23 TOMM34 NDUFV3 MAN2B1 ITGA1 PUS1 WASHC5 CPNE3 FIGNL1 UTP25 TMED10 BCL2L13 SPDEF OSTF1 HMG20B SYS1 LSS ADGRL4 BUB3 NR1I2 MYBL1 LIPG VDAC1 TRIAP1 TIPIN DTL COPA COG2 CCDC80 DDC GDF7 CLIC4 GUSB RETSAT UBE2A CCNB1 JADE2 PIK3AP1 HCRTR2 GPATCH8 INS DYNLT3 SOS1 ABCF3 POP4 TMEM65 LITAF GPX2 KIF5C KCNG1 RAP1GAP SLCO3A1 RAD54L NPC1 SMOC1 PIK3R4 NUDT5 TERT CCDC92 EMG1 TMCO1 TTR NGRN SKA1 MMP2 MBL2 CYP11A1 RTN4IP1 CRIM1 BCL2L1 TCTN1 RIPK4 IL10RB AIFM2 B4GALT5 FOXJ3 BUB1 ESPL1 GNAI1 SLC25A4 DCN POLR1C G6PD TBPL1 DDX4 CYTIP TPH2 GATA6 PRKDC DNAAF1 GMNN BLCAP FOSB GRM4 TIMM17B PABPN1 SUCLA2 PSME1 TIMM22 CCNG1 P4HTM ARNT NUAK2 ZFAND1 CREG1 PHF21B ECH1 DNMT1 TTK WNT2 PSMD12 RFC4 RAB11FIP2 ATP5F1B TET3 RPS18 IDE IGFBP3 CDC6 EEF2K SDF4 WDR43 RHEB ORC6 ST7 PRCP ME1 LYRM1 CARMIL1 GPER1 BACE2 TLK2 CENPK MRPL19 IL17RD SMC1A RPP40 IARS1 RASA3 F2 TTC17 THBD LRP8 STAT4 COL4A1 EIF3D TCN2 RBM34 PTPRC NOD1 PWP1 AP3M1 HOMER2 APC AIP PHOSPHO1 PSMB6 LRRFIP2 ACSL5 RFNG EBNA1BP2 TALDO1 HACD3 RAB27A EMX2 CEBPZ FOXD3 ESPN USP7 DAG1 ARID4B FGF2 PSAP KIF13A ETFB BCAS2 RBKS CTNNA1 BMPER ZNF217 UHRF1 RRP12 ABCC5 FOXM1 LRP6 ZBTB35 CPOX TSHR AP2B1 BNIP3 WDR12 TMT1A CYP17A1 GTF2E2 AMER1 EXOSC8 HELLS SALL2 BAG3 CDCA8 VDAC2 STK11 GALM C1QC RPS6KA1 OPN3 KRT5 CSNK1A1 ADH5 COL16A1 PSMD9 BCAT1 VPS28 STK10 ATIC BBOX1 ITGB1BP1 PSMB3 KDR CHRNA7 COPS5 ABCC2 MED24 SYK GPR171 SYPL1 CD27 ZCCHC8 PDHX AR LAGE3 SESN2 GEM CIDEC ILF2 HDAC1 SLC10A1 BLOC1S2 TRIM13 TTF2 TNFRSF21 CA9 SMARCA5 NFKB2 PSMC3 BTK GARRE1 EHHADH CORO1A CRTAP TERF2IP SERINC5 PHLDA3 AKIP1 IL13 EPHA3 ROBO1 SERPINF1 CEBPB KLHL21 ABCA5 EPS15 DFFB VRK1 TOP2A MASP2 TIMMDC1 APOC1 LRP5 CRELD2 ADGRG6 TACC3 MLLT11 PTGFR SLC75A1 DEXI COPS7A IKBKE AK3 FAM3A NDST3 PSMC6 PYROXD2 HADH NHP2 FCHO1 BOD1 TAGLN2 SLC39A4 RAE1 ZP3 ABCB10 GREB1 ETNK1 DCK UBE2T SERPINE2 SLC7A7 HAT1 ABL1 DUSP6 COL4A6 CHST11 TP53 UFM1 AOPEP RPN1 ADAMTS5 IPO5 GRIK4 OST4 PHGDH UBE2Q2 KREMEN1 MBNL2 CCT7 SLC38A2 RPL29 TOPBP1 EI24 PECR IDI1 ZAP70 SPARC EML3 THEM4 COL6A3 TTC38 TICAM1 EVX1 SCARB1 MED1 ATP6V1F E2F7 CEMIP2 UQCRFS1 CROT GFAP RRS1 UBE2C CD40 RSRC1 POLR2K GGCX WNT8A CCND3 WDR7 PARP2 XBP1 IKBKB CCND1 CYP4F3 TCF7L2 SASH3 CHDH NGF DLL4 DDX10 RPL13A MYL4 PPP1CC LYN IQGAP1 RASSF1 ASPM ARL6IP1 TSPAN7 ITGB5 SLCO2B1 EAPP SOD1 SLC25A13 PLCE1 SAMHD1 AURKB PPP2R3C S100B AHCY ARL1 FRMPD4 SMNDC1 WDTC1 RPAP3 NUF2 GRB14 PER3 COIL GNPDA1 NR4A3 GTF3C5 COG4 HNF4A DHX29 PDXP COX6B1 AKAP8L MDH2 SDSL IPO13 SLC7A6 CYC1 MALT1 RET NOS1 C2CD2 RBM15B LPCAT2 CDK2AP1 PREB ARHGEF2 KLHL13 NVL CA8 ESRP2 IKBKG ONECUT1 DAZL LAPTM4B LRPAP1 BRIP1 COX6C GATA3 BMP3 LAMA3 CIAO3 BZW2 PAX8 GNAL SSR1 EPRS1 HSD3B7 NR2F2 CTSD MKNK1 THRB PSMA4 HP VEGFC SNX6 FKBP5 SLBP DYNLL1 CA7 DLD APLN TIMM9 CAMK2A CSF2RB OPN1MW2 ACTL6A TBC1D9B IL6 INTS6L DNAJC15 BNC2 RACGAP1 NSMCE3 TRIP13 H2BC1 MRPL36 ESR1 TAGLN PRELID3B CCNC NEK2 SFRP2 PRUNE1 TFAP2A FERMT2 VPS4B DAD1 SLC1A5 NENF NFKBIB STAT3 KIFC1 COQ5 PPIL1 CD36 MSH2 COL9A3 IRF7 E2F8 COPB2 NPRL2 CYP26B1 PRKCQ WIPI1 SLC35A5 EPHX1 XPC CCNA1 ACE2 SGCE CP RFX5 SGK3 GNMT SLIT2 FBXO5 MED12 CASP9 ZNF703 NT5E NOL11 CDK6 XPNPEP1 APPBP2 LCA5 NFATC4 ARSH ORC4 KIF18A ZBTB41 COL5A1 LAMB2 NUP37 NR3C2 USP2 ASTN2 CNPY3 UEVLD IMPDH2 CYP24A1 SGCA CECR2 ACD MRE11 SKP1 MAPK1 ALG8 NDE1 IL4 CENPW TNFSF13B UGDH TRIM25 CTCF SNRPD3 IARS2 C1QBP SIRT3 TRAK2 COG7 ZNF451 ATF6 SUMF1 CDC7 LHCGR COL4A2 DIO2 SLC25A46 PPARG SRD5A1 IPCEF1 RELB NCF2 SETD6 FLRT2 CTR9 EPDR1 PTPRK CCR7 ADAM15 GFUS CDK7 CGRRF1 DAB2 AXIN1 PRKG1 DCP1B VAMP7 CMPK2 HK1 C5AR1 MND1 CST3 SYDE1 TRDMT1 MNAT1 CUEDC2 OPN1MW MAPK13 SLC25A5 ABCB5 MIF TNFSF13 NEU4 B9D1 SLC10A7 ADI1 FOXA1 MCM4 MYCBP CDK4 LRP10 RPL7A ICMT SNAI2 SKIC8 ACP1 ZDBF2 TCF12 SORBS3 SEL1L MATN4 RPL35 TMEM126A TGFBI AMACR IL7R POLR2I DERA TNFRSF1A MAP2K5 CDCA5 GEMIN5 ATP5F1C MAPKAPK3 NOD2 HDAC6 RAD9A MYL1 ADPRH GDI2 SLC6A14 CHRD EFHD2 RIPK3 NUP133 IFIH1 GINS3 JUN CDKN1A GNAS LBR POLG2 NGB GJB4 HYCC1 ERBB2 KHDRBS3 EPHX2 TBXA2R CDH5 COL8A2 PSMA1 VAMP2 EIF2S2 IKZF2 KNSTRN TACC2 ITK FSHB MRPL14 ANLN IGF1 DPYS RRM2B CDH1 EPN2 MRPL13 PRAF2 NOSIP ACAT1 PLEKHH1 LAP3 AARS1 SLC35F2 IGFBP7 OSMR CCR2 ACADVL STBD1 RFX2 RPL19 NEUROD1 ALDH7A1 PDGFC CLTB ICE1 CHP1 DHX15 EED PLN DHFR TUBG1 RPL36 RRM1 GTF2H2 CYP39A1 PECAM1 NOX1 SCN2B NUP85 PPOX CSNK1E PPCS CDC16 TLR1 PSMD2 LIPF EXO1 NUDT21 ATP2C1 CNR1 FKBP14 GET1 S100A1 PRKAG1 MRPL37 JPT2 PIGB RAB4A RPL22 DAPK1 PTPN6 OIP5 SOX10 HOOK2 BANF1 ST3GAL5 CASP8 NT5DC2 FAM20B TRIB1 SMIM19 YTHDF1 GUCY1B1 PPP1CB NUS1 GZMK SRSF9 ATP6V1B2 CHERP CYP51A1 EPHB1 PHF5A F2R GNAI2 DRD1 ID3 GNAI3 CDH2 DMTN SMC2 NFKB1 TRAM2 EGF MFAP2 PMVK ALAS2 ABCC1 MFAP5 SRPX CASP7 IL13RA1 MYO10 DDR1 ILK SINHCAF ST3GAL4 CHAC1 SPEN TENT2 FLNA PAK1 MANBA EIF5 XRCC1 CETN3 ZNF318 DDIT3 USP1 KIF15 FGG EIF2B1 RPLP0 SLC6A9 RPS7 RFC2 NUDT9 NUP88 VAMP1 HMGA2 SRGN IGHMBP2 AMIGO1 SELENBP1 TMPPE CPSF4 MRPL58 PSME2 FBXO22 CHEK1 CCNE2 RNMT LIMS1 LHB STOML2 ARHGAP15 RHOH CAV2 SEC11A RPL15 ACBD3 NSDHL CFH ISG20 LMNB1 SLC26A2 HMGCS1 SMIM15 DRAP1 REEP5 BDH2 DYNC1H1 PIEZO1 FSHR ATG16L2 NCAPD2 SLC35B1 ERO1B MAST2 INTS3 DMTF1 HAUS1 C1QA EBP HSD3B1 PDCD6IP PSEN2 SUPV3L1 FDFT1 GOT1 MYCBP2 PRRG1 PGR SPTAN1 SCYL3 EIF4EBP1 MTOR HSPA5 RNLS NR1D1 FBXO21 ATMIN MRPL12 CPT2 KIF14 RPS6 LOXL1 SLC44A4 MTERF3 TM7SF3 ZWILCH DRD5 MMP19 SLC25A20 DUSP14 ENOSF1 GRIN3A GTF2A2 COA6 CKS1B SLC2A2 NEIL3 ELAC2 SMARCD2 NUDCD3 XPO7 NCF4 PCBD1 PSEN1 RAN ENOPH1 PUS7 NISCH AURKA HSP90AB1 B4GALT4 PIBF1 KAT6B ANP32E MCM10 TYROBP HERPUD1 G3BP2 TMED2 TMEM98 HOPX CDK5 PPIE GAA KAT6A KDM5A HCLS1 RSL24D1 CEBPD COL6A2 ABCC4 SERPINA1 GCNT3 CD79A RPL27 GLRX HECTD2 EMP1 DNAJB14 PTPN1 KIF20A MMS22L PXMP2 ABCB4 PKIG NTF3 ELOA FANCI MCM3 IRS1 CFHR4 SLC18A2 SRC DAXX LGMN VWF ECD FASLG HIKESHI RPL8 EEPD1 CD37 RAP2C PDGFRB KRT8 DMAC2L ZMYM2 PSMB10 ACOX1 CISD1 LYAR LEF1 ATAD2 POFUT3 MAFF MMP9 ORMDL3 ASPN PLEKHJ1 SATB2 UQCRQ ZNF367 PKLR LSM6 FOXO4 ORC1 AKT1 NOTCH2 CDK19 PFAS RPP38 MPI HEATR1 SLC16A7 RHOV PIK3C2B UQCRC1 RPS27L OTOS ADRA2B HSPA8 SOX2 ZC3H12A PROS1 VEPH1 FZD5 KARS1 BECN1 EGR1 TOMM70 RRP8 FMO5 SEC62 KNL1 SELP SNX22 PFN1 MMADHC ALKBH5 TMEM97 USP18 TAP1 NR0B1 PRPF4 CHMP4C NFIL3 PEX11A GFPT1 PTTG1 PSMD8 HADHB ADAT1 ISOC1 HSD17B10 PIGF TXNDC9 PARVB PDE6C SCTR SNX13 NUSAP1 ATP6V1D SOCS2 GPR18 CS USP6NL YIPF5 ADGRG1 CCT6A UBA3 CANX KLF9 RHPN2 SLC11A2 SIRT2 TBP QARS1 FBL MTMR2 GAL3ST4 BLMH ISG15 CSF3R BCAT2 MYZAP PSMG1 DDIT4 PAPSS1 ABCA2 TNFAIP3 SLC16A10 SGPP1 HTR6 VSX1 MYORG TNF RAD51AP1 SLC22A2 GJA1 RSU1 HSPA13 USH1C CENPE TRAPPC3 TTC21B CALR TAF9 ITGB2 GALNT2 SNRPA PHKG2 LAMC2 RBP3 GCLC YKT6 PRDX1 OLFML2A PCLAF SPRED1 PSME3 SLC25A6 CYB5R2 TCEA2 AQP4 CPNE2 RAPGEF2 CASTOR1 AMY2A COX8A KCNK9 TM9SF2 DNA2 TRAP1 MXD3 DPH2 DNTTIP2 ETV1 NFE2 TBC1D31 WNT1 NTRK1 CCDC85B CCT5 SDHB GABRD SSPN USO1 ENPP2 CYP7A1 MAD2L1 FOXO3B PAICS PYGO1 TMEM50A TYMS SKIC2 GLB1 TMX1 AATF AASDHPPT STAT5A SELENOS VIM FLAD1 XAF1 DLG3 BIRC2 MTPN MTHFD2 CIB1 ACAT2 ERO1A EIF3A NAB2 P2RY10 RAC2 TK1 SEMA5A ATP5MK GLOD4 POLE3 CYBB SNRPG ACTA2 PIN1 UBE3C COASY ARPC3 USP22 RHOJ ATP5PF HHIP SRM GPR17 ABCG1 SCNM1 C1R NAA50 TENT5C NRAS PIK3C2G IKBIP DECR1 RBM47 ARSG UNC50 ARSJ RNPC3 PSAT1 CASP10 EPSTI1 HSD11B2 TCTA HPRT1 PCM1 RPSA FEN1 PGRMC1 METTL26 MAPK9 TCAP ELOVL2 CDT1 GNAQ CNR2 SLC1A4 MOB4 WNT5B GCLM P4HB PGK1 CTSC WARS1 CNPY2 STC1 PHC1 GZMA DUSP1 LAMA2 LUM NR1H4 TUBA1B SMC4 RPL17 SMAD1 OXA1L MLIP TXNL4B MRTO4 DDIAS MGMT PLS1 RPL3 MED21 TMEM107 CKS2 MTHFS DUOX2 CEP57 STX1A PSMF1 CHEK2 RPL11 PMM2 IDO1 NANOG ATP11C FSD1 ID1 RPL28 XRCC5 CRTAM PIH1D1 CGA DFFA GBP2 NLRX1 ADIPOR2 COL11A2 ALX1 APTX UBE2V2 RPS27A PHLPP1 CENPH TMBIM6 RBX1 AGXT2 C2CD5 DDX42 FGF7 PRKAA1 METTL25B SYTL1 CHAC2 MRPS6 CYP1B1 SIAE CASR CAB39 CDC45 PODXL HSPB8 JAK1 DOK2 IKZF1 C2CD2L TFAM CIAPIN1 LPAR1 ASCC3 NIPSNAP1 EXOSC5 HCST ENTPD1 EDN1 CLN5 CASC3 RAB21 GSR MRPL3 ANGPT1 BARX2 RNF167 SMAP1 DBF4 CSPG4 CNDP2 AMDHD2 CDCA4 SLC30A2 MAP1LC3A INHA KIFBP CDK2 RPS5 MTR GATA4 H2AX MBTPS1 SBSPON PBK HAVCR1 ADSL ROR2 KDM5C GRWD1 ACSF2 LDHA OPHN1 MTFR1 SLC10A2 BPHL PARP1 HYOU1 GJD4 GALE MORF4L1 CAV1 NAA20 PLIN1 AREG PIM1 ORMDL2 RPS2 NIT1 ESRP1 NCAPG ECI1 DLGAP5 TRIM47 BLVRB GAP43 BBS10 ECSCR CSK BDNF PLEKHG4 TBC1D10C TRAM1 SPP1 MSH6 ATG12 SLC1A1 ENAM INSL3 BARX1 OTOG AXL B3GALT6 TNIP1 BHLHE40 RNH1 MPV17L2 SMC3 CCNF HDHD5 CRK CD8A DCTD CCNA2 FGF17 KHDC4 CRKL NFE2L3 SLC40A1 POLR2H TIMM23B SRP72 G3BP1 PLEKHM1 MATN1 NNT CNKSR3 GUCY1A1 RBM19 UBA52 PLA2G7 CASP2 PLRG1 HOGA1 PRKX PAK4 SARDH DHCR7 PRL CTDSP1 ID2 STUB1 FRS2 NOP56 STX16 PIK3CA MVP DPM2 CES2 MAL2 TXNDC5 AEBP2 CHN1 ELP1 XPNPEP3 MYRIP TG NFKBIZ TUBB2B TNFRSF19 DPYSL3 GSTZ1 OLIG1 XIAP CIAO2A GAPDH CTTNBP2 TXLNA ALAS1 JKAMP SCN3B TNFSF12 COX4I2 VAPB RGS2 XRN2 STIMATE CCNJL ATF1 LYSMD3 ENG PRR7 SLC27A4 BARD1 ATF3 ME2 CTNND1 CEBPA DYRK3 ENDOG RPS13 THY1 VEGFD RPL7L1 ZW10 CTNNB1 H1-0 PACSIN3 ALDH1L1 SQOR POU3F1 SEMA7A STXBP2 TRIB3 EEF1G ACAA1 KYAT3 FIS1 MAP2 JMJD6 HEXA ACE TEX10 INPP4B HTR1B TLCD3A TH SLC25A14 C5 P4HA2 OXTR ZFAND3 ARID5B NOC3L DNAJB2 DNM1L SLC47A1 KLHDC2 TET2 NDUFB3 SPATA6 KTN1 ZUP1 SLC39A10 DLAT CAST MRPL15 CDK1 MAPKAP1 MLEC STAR PXK CBLB DBH DEPDC1 SEC23A ABCC3 RPA1 BLVRA MPZ NR1H3 FAS PLK1 RPL24 CDKN3 MAP4K4 VAT1 RPL4 CHRNB2 MAG TAPBPL ABHD4 MPC2 PDHB RNPS1 UBE2J1 ETFA RPS4X UNC93B1 STX4 DHDDS SNRPB F5 RNF19B HSP90B1 MDM2 LYPLA1 MRPL40 APOA2 LSR ACADL HAUS7 PPARGC1A PSMD3 PAPOLA AIFM1 PSMD10 HSPG2 TFEB SAMD11 GC DIO1 RPA2 CAT SLC6A8 CFL2 PAF1 GNGT1 ATG4C MAPK3 HPN SELE ITGB8 POP5 SSB PLOD3 PYGL ENO2 GGH TNFSF10 WASHC4 ATP6V0B TRAF6 SPTLC1 TSC22D3 GABRB3 PTCH2 POLR1B MXD1 SNX24 HSPD1 PEBP1 PDIA6 MKI67 PDLIM4 IRAK3 EIF3C MICAL1 PRKD3 ALDH1A2 PLIN2 B4GALT2 RPS3 CNMD NCAPG2 RRM2 STK38L SNX11 TGFB3 CDC42 SHCBP1 BBC3 RPA3 UBE3B RAB31 AK2 SUMO1 ACAD11 MBNL1 NEUROG1 IFRD2 NSA2 KAT2B HMMR COXFA4 G0S2 KIF2C MRPS17 TECTA NR3C1 PRMT5 BIRC6 CLCA1 TMED7 GPR4 PCCB PAIP1 POLR3B RPL6 PLXDC2 FZD2 IRF8 RPL39 PLP2 NET1 PADI2 SACK1D ISL1 CRYZ F3 MELK NAALAD2 TBX1 MRPS2 SHC1 MYD88 NDUFA1 RRP1 SLC29A2 RPL36A GPS1 TM9SF3 CHUK NQO1 CTTN AVP GBF1 PLCB3 CPT1B MYF5 PGM3 PER2 SULF1 NME4 PINK1 TSEN2 NDC80 NLRC5 ARHGEF19 MEIS3 SLC9A7 METRN LSM1 SPAG7 B4GALT1 CAMK4 LSM5 AMH RPL26 IRAG1 MCM7 MSMO1 TMEM256 DPY30 SLC25A27 LCK IGF2R FKBP4 PRDX3 THAP11 MAP3K5 AGT PKIB LAMB4 ITGA5 BTG2 MOB1A NCAPH SOD2 HSPE1 CNTF NR2E1 PIK3C2A BMP4 RFC3 WDR3 KIF4A RPS17 GSTP1 NDUFV2 SPC25 SRXN1 CCN1 NIPSNAP3A RENBP CENPF TTC4 SPCS2 RFC5 TSKU WDR62 POLE2 EIF3K CERK TP53BP1 TFAP2C NOTCH3 NOLC1 DUSP11 SERPINE1 CCDC61 SLC6A3 FGF21 NES APEX1 RPIA NCBP2 IFITM5 IL10 CIAO2B COL9A2 CBR1 PIK3C3 ATRAID SOX13 P2RY13 HS6ST2 ARNT2 PIGP PIK3R1 LPGAT1 NMU DCUN1D4 FPR1 RSAD2 OPN1MW3 NPEPL1 GPR65 EDEM1 TATDN2 RB1 PPP2R5A NKD1 PAXIP1 ZDHHC6 IDH3A ITFG1 MYB GMPR2 CCNH POLH EZH2 SQSTM1 FGFR2 STEAP4 NFKBIE SMAD5 UBR7 SLC7A11 SLC2A5 FCER1G HCK HEXB TIMD4 TWF2 APIP IL10RA PDLIM1 VMAC MTM1 RAI14 VSIG10 S100A11 PSMD14 AFAP1L2 ETS1 KIF23 GBP1 RRAGA MSRA TEK SLC35A1 PDIA5 RPL9 AP1M2 PAFAH1B3 SMO FPGT RPL32 E2F1 MBOAT7 UBB CFHR5 ARHGAP1 TENT4A SGCB CLSTN1 TET1 RECQL ELOVL6 KANK2 ANGPTL4 IL17RC RPS19BP1 TIMELESS PARK7 DDB2 CDC25B GRB7 RUVBL1 ABCF1 FGF19 HTATSF1 BMP6 GDF9 ADGRA2 ATG3 PTGS1 RBM12B HSPB1 NME6 FGB C3AR1 MET LRRC20 SRP9 NUP107 EXOSC4 MAP3K4 PDS5A RAD50 MYH10 PGM1 TPX2 SRD5A3 PLLP C1D ACMSD POLB GSTK1 B4GAT1 FGFR4 SLC5A1 CLTCL1 C1QB POLQ RAB13 PSENEN SPATS1 ITPR2 SCARA3 GINS1 HENMT1 LIG1 LHFPL6 TPRKB SLC51A CTNNAL1 IFI35 KCNQ3 BDH1 LYZ MCM2 GABPB1 AKR7A3 TPM1 IFI30 CYB561 ACADM RPS10 TUBB6 METTL2A CHIC2 DHRS7 RBBP5 PTPN12 HNF1A FGF3 TMEM167A FPGS SLCO1C1 MTF2 BMAL2 MEST CLU DEPDC1B RXYLT1 VBP1 SNN ZCCHC24 ADGRG3 PCNA MINDY1 SNX7 FZD10 POC5 TIPARP CENPI TAF7 SLC2A6 CDC26 PRKCZ CDC20 TP53I3 MEX3B TES SLC5A5 PNKP EGR3 RMI1 RABGGTB KCNK17 RBPJL NOP58
Column: NIHMS2119078-supplement-1.xlsx-T11-Unnamed_0

Genes (1948): ARID5B IPO13 AHCY RPA2 DNA2 XRCC5 ITPR2 DUSP14 TRIAP1 SERPINF1 LBR CPOX NOTCH2 LAMC2 FBL CENPE CLIC4 RPS10 ADGRG1 MCM10 TNFSF12 GPR4 SPEN MANBA ADGRL4 NFE2L3 CASP9 PADI2 SGCA RPLP0 DAPK1 SOCS2 IRF7 PSMC6 EIF4EBP1 IRF8 USP14 FBXO5 DYRK3 P4HB ATP5F1B SLC11A2 LCA5 NLRC5 PHOSPHO1 SMC4 BUB1 PRKAA1 MATN1 PDGFRB DEXI SMC2 CIAO2A CASP8 SUCLA2 LSR UBE2T PIH1D1 NUDT9 PSMD8 TRAF6 RRAGA CEMIP2 S100A11 HTATSF1 MINDY1 SLC10A1 STAM2 NOD1 SHC1 ENO2 CDC25B GFUS UBE2J1 NFKBIZ SPTAN1 FGF7 SYTL1 DDIAS FOXO3B CCR2 RMI1 GZMK COL6A3 IQGAP1 NOS1 TIMM17B SLC40A1 EPN2 MCM3 NR4A3 PYGO1 DLL4 SOX10 FANCI SULF1 SNX22 PRKD3 RXYLT1 SAMHD1 TUBA1B ABCB5 PCLAF AIP SMARCD2 CDH2 BBOX1 NGF STAT4 SQOR PECAM1 ETNK1 CSF2RB FKBP5 OIP5 DCP1B HAUS1 USO1 NEUROD1 RAP2C TRIM13 SLCO3A1 KLHL21 COG2 NFE2 RAB11FIP2 PIEZO1 ISOC1 HOMER2 FGF17 FLAD1 DUOX2 LGMN TFAM ROBO1 SLC9A7 AKIP1 GNAI3 EPDR1 CTR9 RPN1 NCAPG2 TFEB PSMA4 CNR2 KHDRBS3 POU3F1 F2 LAPTM4B PGR MFAP2 ITGB8 NUP85 HSP90B1 RPS4X EIF3C DMAC2L NT5DC2 ZNF318 NENF TPM1 SMO CHEK2 SLC2A5 IGF1 SCN2B UBE3B GPR65 LRP10 ELOVL2 GPS1 COX4I2 PGK1 RFC5 GNAL ALAS1 SOX13 PRMT5 SINHCAF VAT1 PUS1 AP1M2 SRPX CA8 B4GALT4 NFIL3 MNAT1 TNFRSF1B MRPS23 PINK1 CUEDC2 PHLDA3 TOPBP1 OSTF1 SKA1 HTR6 CTNNB1 PLXDC2 FAS MRPL53 CHERP EBP NCAPH IDO1 TERF2IP TIMM23B PLEKHJ1 CIAPIN1 PXK TMEM167A ALDH7A1 SCN3B ARHGEF2 RNPC3 HMG20B CDC45 MSH6 AOPEP TLCD3A PRDX1 IFI35 USP1 FRMPD4 PSEN2 DNAJB2 ISG20 HSD3B7 RASA3 HTR1B GEM CHEK1 HAUS7 CES2 CHST11 NISCH UBA3 TAGLN2 IL13RA1 LCK CIAO3 PSMB10 STK11 CST3 MED21 NCF4 RHPN2 CSK SNRPB GZMA MPI MRPL36 SLC18A2 POLR2H SLC1A4 CENPW EML3 ROR2 DCTD JUN ABCB4 RBP3 METTL26 TMPPE MBNL2 TERT BDH2 MLEC RPS6 IL2RB COPB2 HOOK2 TSPAN7 TP53 CD37 RBM12B KAT6A PSMD9 MELK MYZAP CRK SAMD11 ILK PIK3C3 ANLN HPN TNNI3K CGRRF1 MDM2 ACBD3 PROS1 RHEB KIFC1 E2F7 GMPR2 OLIG1 GCLC ALG8 TGFBI RPS13 LPGAT1 RPS5 ACTA2 BRIP1 PTCH2 CA7 RPL19 RBPJL MMP9 APOC1 GSR RELB THEM4 HP PLRG1 YTHDF1 ZWILCH MRPS2 PAXIP1 DLGAP5 SCARB1 TRAP1 IRAK3 COG4 ESPL1 NDUFV3 EPHX1 IL10 GTF3C5 TRIM47 HCRTR2 ABCG1 P2RY10 SQSTM1 MMP19 IARS2 CCNF KIF2C S100A1 AMACR ITGB1BP1 MKI67 RPL24 MRPS17 GFAP ATP6V1D CSNK1E ELP1 PTPRK EPSTI1 SMOC1 PRKCZ CCNB1 DNAAF1 SBSPON SPP1 CAMK4 PACSIN3 EMG1 CNKSR3 CYB561 TTC21B ENG MRPL19 ARNT CEBPB BAG3 SIAE SELE ADH5 MXD3 NR2E1 CDC16 MBOAT7 B4GALT2 PCCB NDC80 TNFAIP3 IGHMBP2 ARID4B TMEM63A SLC30A2 ILF2 CPNE3 IFRD2 QARS1 BTG2 EGR1 MOB1A MPC2 SUMF1 CDT1 ENOSF1 PRELID3B RAB27A ORC1 TACC3 XPO7 EIF2S2 UQCRQ IDH3A TMEM97 ACP1 CDK2 SLC22A2 RSU1 MAP4K4 OTOS MYF5 CCNA1 DBF4 PPIE SLC25A27 LPAR1 EIF3K TCF7L2 HAVCR1 RPP38 GNMT EXOSC5 COPZ1 MRPL37 OPN3 IL10RB RBM47 GINS3 COL16A1 PSMD2 POC5 NUP133 ITK TNF OPN1MW2 DECR1 GALE HYOU1 DOK2 PCNA PSMD10 CPNE2 UQCRFS1 G6PD ESR1 SSR1 THBD ARHGAP1 ACAT1 RPL39 MAFF PSEN1 ARSJ RFC4 DDX10 TTC17 NOC3L APTX MED24 GBF1 AMY2A TTC4 TCTA ACE2 XRN2 MRPL13 GJD4 TET2 GET1 TECTA IDE FAH GATA6 PPARGC1A RPS3 PDIA5 TFAP2A SLC25A13 CHUK HSP90AB1 MEST TNFRSF19 NPC1 COPA ABCC4 PSMD14 PPOX TTK KIF13A TIPARP CLSTN1 MED12 HSPG2 NLRX1 NCF2 THRB PCM1 TENT4A NFKBIB CENPK NAALAD2 DYNLL1 SYDE1 DFFA KARS1 RSRC1 TEX10 SLC47A1 PHLPP1 DAD1 PSME2 TIMM22 SNX11 ATP11C CTSC SGCE NUF2 CCDC80 SERINC5 CTSD SELENBP1 TMX1 RPS2 POP5 MRPL14 TG SERPINE1 SPTLC1 NNT ESRP1 CYC1 PLEKHM1 PPP2R3C CEBPZ SSBP2 OPN1MW NOL11 RGS2 SLC44A4 CASC3 RNMT HCK NPEPL1 USP6NL GJB4 PCBD1 RNPS1 LSM1 GATA4 CKS2 ENAM SESN2 IKZF1 DCN MTOR ATP6V1B2 IGFBP3 PRKX AFAP1L2 AR OSTC TLR1 TTC38 FGB CYP26B1 CPSF4 MAPK9 SEMA5A SELENOS ACSL5 CIDEC LAMB4 STUB1 COL1A2 STBD1 ZMYM2 CCNJL LRRFIP2 LYN TOP2A TET3 ASTN2 TEK BNIP3 RAD51C PSMD12 ENPP2 DHX15 GCNT3 PLN CAB39 BUB3 CYTIP PSME3 C2CD5 EPHA3 YKT6 APOA2 IL17RC GUCY1B1 B3GALT6 RBM15B RACGAP1 COPS7A TNFRSF21 RUVBL1 RAPGEF2 CEP57 REEP5 ABCA2 CD27 EPHB1 TET1 GNAQ RAC2 TPH2 KIF23 RPL4 HELLS GMNN HOPX ORMDL2 STX1A MRPL58 RPS6KA1 NFKBIE POLR1C SLC38A2 NCAPD2 MLLT11 SALL2 NEUROG1 ENOPH1 PARK7 ZUP1 PSAT1 SCTR PIN1 SCNM1 RAB31 COX6B1 JAK1 DBH PDLIM1 PIK3C2G ALDH1L1 FLNA E2F1 WDTC1 MAPKAP1 TAGLN TNIP1 GABRB3 FIGNL1 MET IDI1 EPRS1 CYBB DDX42 UBE3C AATF TIMELESS CDK5 RPS25 METTL2A PIK3R4 SMAD1 VDAC1 DLG3 ARNT2 GDF9 RHOV ATP5PF RAB13 SLC25A14 PLIN1 SEC63 RPL7A POP4 KLF9 GAP43 MYRIP SLCO2B1 CORO1A SKIC2 MAST2 GPR17 MRPS6 ANP32E USP22 PRPF4 C2CD2L SGCB POLE2 RFC3 NR1H4 GSTZ1 EDN1 ALAS2 SLC39A4 MFAP5 SLC1A1 CTCF LOXL1 ESPN MEX3B RFNG ANGPTL4 CIB1 CTTNBP2 GRWD1 LRP5 ARPC3 ZCCHC24 NKD1 CCNE2 CIAO2B ZNF703 BACE2 BCL2L13 DAZL FGF3 G3BP1 TMEM256 SRP72 MBNL1 ICE1 PIBF1 TBC1D9B C1QC MYL4 AK3 MYBL1 IL17RD MIF GTF2H2 NTF3 FIS1 MAP2K5 MALT1 TRAM1 SLC7A11 PRRG1 CCT6A CMPK2 SYPL1 DPM2 NFKB1 BANF1 PLP2 CHRD INSL3 CDC42 UBR7 DMTF1 ETFB ACE APPBP2 HMGCS1 ABCC2 TTR DDB2 MTERF3 WIPI1 TOMM70 MXD1 FZD2 UBE2A MTM1 VSIG10 UFM1 TCF12 SATB2 ADRA2B ATAD2 HECTD2 RET PDCD6IP GPX2 FEN1 NGB ASB3 GNAI1 MED1 KRT8 NTRK1 TOMM34 TNFSF13 COIL ATP6V1F PER2 AIFM1 MTFR1 ZP3 SPATA6 PLCE1 IL10RA SLC6A8 SKIC8 ID1 MBL2 NQO1 CTNND1 SMARCA5 CDH1 SSPN PRCP LHFPL6 CETN3 SACK1D ERO1B DTL CENPI RETSAT TWF2 COL9A3 CCT5 RPL7L1 SNX24 CASTOR1 SLC25A46 MICAL1 ACMSD IKBKB DUSP4 RPA3 B4GALT5 GALM CBLB OPHN1 CYP51A1 RBM19 SLC35A1 UNC93B1 NOP56 CDCA8 GRM4 NOSIP E2F8 RENBP LDHA KCNG1 MPZ IRS1 JKAMP SMNDC1 ITFG1 RAP1GAP CFL2 SNRPG KNL1 AMIGO1 NME6 KIF15 RECQL FGFR2 POLH SRC ENDOG PGM3 PDE6C PDHB TBP CYP11A1 FOXA1 FRS2 DLAT RHOJ NAA50 ST3GAL4 COASY PIGB GABPB1 ERBB2 SLC75A1 STX16 ZBTB41 KCNK17 ZNF367 RPL36 ATG3 B4GAT1 MYO10 MAP2 PLA2G7 RBX1 SORBS3 FASN CHN1 ATG4C CDK4 DNAJB14 RAD54L NPRL2 SRP9 FSD1 NIPSNAP1 APC WDR7 DRD5 PTTG1 AGTRAP ZDBF2 HK1 MEIS3 VBP1 RPS17 CENPH PIK3C2B SNX13 LAMA3 ONECUT1 LAMB2 TRAK2 PAK1 CCNA2 CAMK2A PIM1 PSMG1 PHKB CDK7 TENT2 DFFB ME2 LAMP3 COL4A1 SDF4 EDEM1 EMX2 SDHB TLK2 ADGRG6 PKIB BZW2 HENMT1 KIF18A KHDC4 ATP5MK RNH1 ETFA BCL2L11 MYH10 TES CCND3 CLCA1 APEX1 INTS3 NDE1 AGT PSMD3 PECR DNM1L ITGB5 NT5E LAMA2 EEF1G ACOX1 PPCS DRD1 SNRPD3 SEMA7A LRP6 DAG1 NDUFB3 ZCCHC8 CGA OST4 LSS TBPL1 P4HTM RPL27 SERPINE2 MYL1 BNC2 USP7 CDC6 UBE2V2 GPR171 TMED2 DDIT4 UEVLD CCR7 ZNF451 FKBP14 FBXO7 VEGFC ABCB10 FPR1 IPO5 DIO1 ABCF1 PIK3R1 SEC11A ABCC1 CDK1 UBA52 B4GALT1 USH1C CS SOD2 C1QB C2CD2 RASSF1 ECI1 ME1 MTPN LAP3 CPT2 HSPA8 GGH HSPA5 INHA SLBP PHC1 STK38L SMC1A GUCY1A1 MDH2 AVP PARP1 LYRM1 TRIB1 KDM5C CRYZ FGG FGF2 RRM1 TK1 PLK3 SARDH ID2 HDHD5 TM9SF2 PREB AKT1 TMBIM6 TSEN2 RPL17 TP53I3 ITGB2 PTGFR SIRT2 MTHFD2 RPL22 VAMP1 EGR3 RHOH XAF1 SLC5A5 CHMP4C PLS1 TUBG1 TMEM65 SLC25A4 PRSS1 HSPB1 TCN2 EED SPARC PDIA6 KDM5A ZNF217 SNAI2 INS PLEKHG4 UGDH PEX11A VMAC VEPH1 NUP107 ELOA FBXO21 COL11A2 MRPL15 IL13 DAB2 PRDX2 HSPE1 PSME1 RPL6 SNN ACSF2 LIMS1 RRM2B NEK2 BARX1 MAD2L1 CYP24A1 EVX1 NET1 RPA1 ARHGEF19 USP18 STK10 NMU FZD5 SRM TACC2 ALX1 FOXD3 EXOSC4 SLC25A5 ACAA1 MTR EPS15 RPL32 AARS1 LSM5 CCN1 ASPN NR1D1 POLB IMPDH2 WDR3 SLC16A10 NOTCH3 ID3 KLHL13 FCER1G PSMF1 TCEA2 F2R PPP2R5A RPL35 XPC PRL ECD SSB UBE2C MKNK1 ISL1 C1R IFIH1 SLC2A2 TIMMDC1 BMP3 JPT2 DCK LIG1 GTF2A2 CD36 ACAD11 HS6ST2 BLCAP TP53BP1 KLHDC2 CANX MMP2 TBXA2R FOSB NUS1 HEATR1 PDXP PDHX VAMP2 CEBPD ETV1 TYROBP WNT2 PLA2G15 COL6A2 FKBP4 TUBB2B TMED10 RPSA PPARG KYAT3 DHDDS TXLNA BDH1 CASP7 NAA20 RPL13A PYROXD2 PWP1 PXMP2 PODXL TXNDC9 TSHR LAGE3 DNMT1 STIMATE SYS1 XBP1 RPAP3 MRPL12 TUBB6 SRSF9 CDKN1A UNC50 AEBP2 GAA CALR STC1 TGFB3 ABCA5 SFRP2 CCDC92 BIRC6 NUAK2 ARL1 NEU4 PBK TM2D2 CPT1B MAPK3 TBC1D10C DYNLT3 PIK3AP1 DAXX COA6 MRE11 SEC62 ENTPD1 EXOSC8 LITAF PDLIM4 DEK MCM4 NUSAP1 SGPP1 DHX29 WNT1 IARS1 MAN2B1 LPCAT2 CHAC1 KIF14 MIA TMCO1 B9D1 XRCC1 SLC5A1 G0S2 MRTO4 EZH2 KIF11 CYB5R2 INTS6L AKAP8L IGFBP7 WNT5B SETD6 BIRC2 GDF7 NGRN SLC7A6 ERO1A PLIN2 RBKS DERA MAPK13 THY1 AMH RAE1 HMGA2 RPL8 BOD1 MATN4 HCLS1 CYP7A1 PRDX3 GABRD SLC6A9 HEXB VEGFD PPP1CB CCND1 FASLG CDCA5 ASCC3 MRPL40 DNTTIP2 ADPRH CISD1 RSL24D1 TCTN1 UQCRC1 SLC1A5 DCUN1D4 CDKN3 DDR1 TMED7 COL9A2 MASP2 SPDEF GARRE1 CNPY2 GGCX BMP4 POLQ GRB7 ATP2C1 COL4A2 RPL9 EPHX2 KRT5 NDUFA1 SMAP1 SMAD5 GBP1 GPER1 AASDHPPT ABHD4 SLC25A20 TRDMT1 S100B EAPP LIPG PRUNE1 DIO2 ARSH CERK VSX1 IPCEF1 KAT2B CLN5 TRUB2 FPGS NR1H3 ADSL WDR62 CCNB2 IL6 DEPDC1B FCHO1 AP2B1 SUMO1 HACD3 EFHD2 GSTP1 IKBKE PER3 RBBP5 BARX2 GLB1 ASPM SLC25A6 GNPDA1 IKBIP ATP5F1C BCAT2 ARL6IP1 PPIL1 FOXJ3 FGF19 STXBP2 SLC10A7 PIGP RNLS HHIP PEBP1 C5AR1 AURKA CNR1 STRBP XPNPEP3 ETS1 XPNPEP1 CLTB MAPKAPK3 PLLP CRIM1 HADH GRIK4 EIF3A AP3M1 RNF167 PSENEN EEPD1 KCNQ3 PUS7 RPS27A NFATC4 BTK RPS7 ACTL6A RAD50 WDR12 CDK2AP1 CSPG4 HSPB8 ATF6 NOLC1 CDC7 SERPINA1 COQ5 P2RY13 HDAC1 GALNT2 ATMIN CHP1 PAX8 KREMEN1 EGF ALDH1A2 SOS1 CCNG1 SEC23A NSDHL CNMD PHGDH DHCR7 SPAG7 LIPF SMPDL3A HMMR SMIM15 VRK1 RAD51AP1 IKBKG SPC25 H2BC1 SIRT3 NIPSNAP3A CRKL CRELD2 POLE3 P4HA2 KCNK9 ATRAID FLRT2 GFPT1 HPRT1 CTDSP1 RAB21 NR3C1 CTNNAL1 TM9SF3 MVP GAPDH FGFR4 GUSB DPH2 NDUFV2 NAB2 SLC35F2 MSMO1 CASR FOXM1 UBB GNAS CAT VDAC2 ANGPT1 RPL36A NUP88 ELOVL6 VAPB CASP2 PDGFC C1D POLR2K TMEM126A POLR3B CNTF WARS1 MTF2 ARHGAP15 CTNNA1 OLFML2A PRKG1 NFKB2 TMEM98 SOD1 CNDP2 NUDT5 LMNB1 LYSMD3 ADAT1 AKR7A3 CENPF RNF19B NUP93 APIP CDH5 PABPN1 GEMIN5 CDCA4 BARD1 ADAM15 TCAP PLOD3 PGRMC1 SRGN MTHFS DUSP1 DDIT3 CREG1 PAPSS1 CYP1B1 BHLHE40 MGMT AQP4 HSD3B1 KIF5C SRXN1 ABCC3 MSH2 EIF5 CKS1B SCYL3 BCAT1 PSMB3 GPR18 CDK19 NEIL3 MCM7 PFN1 CP DMTN XIAP ZC3H12A RIPK4 BDNF RFX2 PLCB3 SRD5A3 RPL15 LEF1 NR0B1 HAT1 CHDH STAR MYD88 SLC6A14 ZFAND3 HSD17B10 TENT5C IL7R TIMD4 SRD5A1 DHRS7 CCDC61 GNGT1 ACADVL F3 ATF3 NCOA3 ADI1 SLCO1C1 RABGGTB FSHB AGXT2 PDS5A HDAC6 SPATS1 RPS27L ACAT2 PIK3CA CEBPA RIPK3 MND1 MORF4L1 PAFAH1B3 DYNC1H1 DPYSL3 PHKG2 H1-0 CHRNB2 BMP6 SHCBP1 BLVRB RFX5 SLC7A5 TBX1 RYR3 TRIM25 MAP3K4 TH CHRNA7 LHCGR ORC4 EXO1 HSD11B2 GRB14 C3AR1 NANOG RRS1 KANK2 ECH1 BCAS2 TAPBPL PSMA1 HCST KNSTRN NDST3 GREB1 RPL11 RPS18 CFHR4 NUP37 SDSL TSC22D3 GJA1 CAST CFHR5 TNFRSF1A CHAC2 SEL1L MAL2 VAMP7 MCM2 IL1B EIF2B1 HEXA CD40 CA9 HYCC1 CSNK1A1 RSAD2 PNKP FERMT2 DDC TALDO1 CDK6 CYP39A1 SYK GATA3 SLC29A2 NUDCD3 RRP1 DUSP6 CSF3R ELAC2 CLTCL1 DEPDC1 TTF2 STIL RPL28 SASH3 PFAS APLN TAP1 CHIC2 G3BP2 MOB4 AMER1 AIFM2 PTPN6 DHFR SLC39A10 CECR2 ITGA5 RPP40 LHB BBC3 EBNA1BP2 BLOC1S2 LUM TIMM9 RPL26 NVL BBS10 FOXO4 UTP25 PSMC3 PAPOLA C5 CDC20 STOML2 ADAMTS5 SLIT2 GINS1 JMJD6 PMM2 NOX1 ORC6 TFAP2C BCL2L1 MAP1LC3A SLC16A7 TXNDC5 AXL POLR1B OSMR IFI30 NRAS ATIC BLVRA NES TRAM2 COL8A2 RTN4IP1 NUDT21 CASP10 SMIM19 GSTK1 ARSG STEAP4 TPRKB TM7SF3 SLC27A4 PPP1CC PARP2 ATF1 TATDN2 RRP8 TICAM1 H2AX UBE2Q2 LRP8 ORMDL3 TMEM107 HNF4A SPCS2 BECN1 WASHC4 LRPAP1 CCNC KDR NSMCE3 GBP2 PIGF NR2F2 VPS4B RRM2 NR3C2 CROT AREG HIKESHI IGF2R ST3GAL5 SLC26A2 EIF3D IL4 NR1I2 YWHAZ MRPS16 DUSP11 CD79A HSPD1 CARMIL1 GNAI2 PRKDC STAT3 CYP17A1 MMS22L VIM DLD AXIN1 KTN1 PLK1 FDFT1 MYCBP2 MSRA RNASEH2A NOP58 KIFBP RRP12 RPIA VWF MBTPS1 CNPY3 CTTN TAF9 SGK3 PHF21B TYMS PTPN12 THAP11 RAN SMC3 SNX7 COX6C MTA1 FBXO22 COG7 ATG16L2 DNAJC15 MPV17L2 IFITM5 ZBTB35 TRIB3 FAM20B EMP1 HSD17B8 ZDHHC6 PKLR GTF2E2 ACADM FAM3A GLOD4 TBC1D31 PIK3C2A PTPN1 SESN1 C1QBP TPX2 MTMR2 ALKBH5 POFUT3 SUPV3L1 GRIN3A OXTR YIPF5 PAF1 LYPLA1 HOGA1 LRRC20 AK2 EEF2K TAF7 COX8A SLC35A5 BPHL KIF20A GCLM WNT8A CBR1 NSA2 PAK4 INPP4B ECSCR TRAPPC3 RFC2 C1QA PRKCQ PTPRC PGM1 LYAR TRIP13 GLRX CDC26 HADHB POLR2I ICMT MAPK1 ACADL COXFA4 RBM34 PRKAG1 TMEM50A MLIP NCAPG RAB4A DPY30 NHP2 TMEM129 ATG12 PRR7 COL5A1 PSAP SLC7A7 MAG IRAG1 KAT6B SLC6A3 PHF5A GC PKIG TNFSF10 RPS19BP1 ZW10 LYZ PTGS1 MYB HERPUD1 COPS5 ACD CAV1 BMAL2 UHRF1 WASHC5 CCT7 STAT5A SOX2 SKP1 TSKU CAV2 ISG15 HNF1A COL4A6 SCARA3 TIPIN GOT1 JADE2 SNX6 METTL25B GDI2 SPRED1 ADIPOR2 OXA1L SLC10A2 SNRPA ST7 MYORG RAI14 TNFSF13B ABL1 IKZF2 OTOG GPATCH8 ZAP70 SLC51A MYCBP RB1 AURKB DDX4 PAIP1 FMO5 CLU PARVB CCDC85B LSM6 CCNH PLEKHH1 PYGL WDR43 MAPKAPK5 ESRP2 STX4 ADGRA2 PSMB6 RPL3 KIF4A NCBP2 VPS28 CRTAP USP2 METRN RAD9A SLC35B1 RPL29 MMADHC EI24 FGF22 NOD2 ATP6V0B CD8A ZFAND1 TXNL4B PMVK ABCF3 PAICS PRAF2 NIT1 FZD10 GAL3ST4 HSPA13 DPYS DRAP1 BMPER MRPL3 ABCC5 CYP4F3 FGF21 POLG2 EHHADH BLMH AMDHD2
Column: NIHMS2119078-supplement-1.xlsx-T12-Unnamed_0; NIHMS2119078-supplement-1.xlsx-T13-gene

Paper: PMC12560828
